Gene lists read by software from the paper's tables and supplementary files (Rummagene). Names were converted to human gene symbols, whatever the organism studied; row order is not kept.

Genes (11): CDH17, ASGR1, DSC1, CYP19A1, SATB2, PLN, TNNT1, CRISP2, SCARB1, MOG, PDHB
Column: 12915_2022_1229_MOESM7_ESM.xlsx-Antibody_per_figure-Gene_name; 12915_2022_1229_MOESM7_ESM.xlsx-Antibody_information-Human_Ensembl_ID; 12915_2022_1229_MOESM7_ESM.xlsx-Antibody_information-Gene_name
Caption: Additional file 7. Includes a table indicating which antibodies have been used in each figure, table of antibody information including ID, targeted gene, and antigen sequence, and a table of staining reagents

Paper: PMC8788080
